Paper: PMC5340799
Source: Rummagene, which extracts columns of genes from supplementary tables. Genes are given as human symbols even where the study used another organism, and not in the table's order.

Column: onc2016293x5.xls-Supplementary_Table2-Unnamed_2
Caption: Click here for additional data file
Genes (535): ABCA12 ABCF3 ABI1 ABTB1 ACSS1 ACTR3 ADA ADAMTS9 ADRM1 AFG2B AGA AGMAT AGRN AIF1L AK2 ALDH1B1 ALDH6A1 AMD1 ANGPTL4 ANKS6 ANXA2 APTX ARB2A ARF3 ARFGAP1 ARL6IP1 ARMCX6 ARPC1B ASAP2 ASCC3 ASNS ASPM ATF6 ATG4A ATP6V1F ATP6V1G1 ATP7B ATXN3 AURKA BAG3 BAHD1 BAK1 BCL6 BET1L BIVM BLOC1S2 BPNT1 BPNT2 BST2 BTG2 BYSL BZW1 C11orf24 C1QBP C1orf21 CACYBP CAMK2N1 CARM1 CAT CBLB CBX7 CCAR1 CCDC137 CCDC77 CCNB1 CCNJ CCNL1 CCT6A CCT7 CD302 CD9 CDC20 CDC25A CDC25C CDC37 CDKN1A CDKN2C CDV3 CHCHD4 CHD2 CHORDC1 CHPF CHST7 CHUK CLPTM1L CNOT7 CNOT8 COG8 COPB2 COPS2 COPS5 COPZ2 CORO1C COX7B CRACR2B CREB3L4 CRTC1 CSAG1 CSE1L CST3 CTNNBIP1 CTNND1 CTSF CUL4A CUL9 CUX1 CXCL12 CYCS CYP27B1 DCTPP1 DCUN1D5 DDAH1 DDX54 DHODH DHTKD1 DICER1 DKK1 DNAJA1 DNAJB11 DNAJB9 DNAJC10 DNAJC11 DNAJC7 DOHH DOK1 DPH2 DPH3 DPP3 DPYSL4 DSCAM DSP DYNC1LI1 ECE2 EDN1 EEF1A1 EEF2KMT EIF4E EIF4G2 ELF3 ELOF1 ENDOG ENO1 EPAS1 EXD3 EXOSC3 EXOSC4 EXOSC9 FAHD1 FAM174B FAM241B FANCL FARP1 FASTKD4 FBLN1 FBRSL1 FBXL3 FBXO6 FKBP4 FLAD1 FLVCR1 FUCA2 G3BP1 G3BP2 GABPB1 GADD45GIP1 GCA GHR GLRX GLRX2 GLRX3 GMPPB GNAS GNL3 GNL3L GNPTG GOT2 GRWD1 GSN GSPT1 GSTM3 GSTM4 GTF2F2 GUSB H2BC12 H3-3A HDLBP HEATR1 HEXD HIGD1A HM13 HMBS HMG20B HMGB2 HMGCL HNRNPD HOXC6 HP1BP3 HPS1 HSD17B10 HSP90AA1 HSP90AB1 HSPA8 HSPH1 ID1 ID3 IDI1 IDUA IFI30 IFRD2 IFT140 IMPA2 INTS3 IQCN IRAK1 IRX4 ISOC1 ISOC2 JAG2 JMJD6 JPT1 JUND KCNMA1 KIF1B KIFAP3 KLC1 KLHL18 KMT5A KPNB1 KRT18 LAMB2 LARP1 LDHA LETM1 LMO1 LRRN2 LTV1 MACF1 MAK16 MAN1A1 MAN2A2 MAP2K2 MAP3K20 MAPK1IP1L MAPT MAVS MB MCAT MCFD2 ME1 MEF2D METAP2 METTL1 MGP MIX23 MLXIPL MREG MRM1 MRPL12 MRPL28 MRPL32 MRPL39 MRPL4 MRPL44 MRPL50 MRPS15 MRPS18A MRPS7 MSI2 MT1E MT1X MTDH MTERF4 MTMR10 MTX2 MXD3 NCDN NEBL NFS1 NFX1 NGDN NHERF1 NIP7 NIPSNAP3A NLE1 NLN NME1 NOC2L NOL10 NOP16 NOP53 NR1D2 NSUN2 NUDT5 NUMA1 NUP58 NXNL2 OLFM1 ORMDL1 OSBPL7 P2RY6 P3H1 P3H3 PALLD PALM PANX1 PARD6B PARL PCDH19 PCOLCE2 PCYT1A PDHX PDPR PDSS1 PDZK1 PES1 PEX13 PEX16 PFKM PFKP PGK1 PGM3 PHACTR2 PHB2 PHF23 PHLDA3 PILRA PKN3 PLCD1 PLEKHA4 PLEKHG4 PLK1 PLK3 PMPCA PNPLA7 PODXL POLR1B POLR1C POLR3GL POLR3H POLR3K PPAT PPIB PPIL1 PPP1R13L PPP1R14B PRDX4 PREB PRELID1 PRMT1 PRMT5 PRORP PRPF40A PRRC1 PSMB7 PSMC1 PSMD1 PSMD12 PSMD3 PSME4 PTEN PTGES3 PTP4A1 PXMP4 PYCR1 PYCR3 QSOX1 RAB15 RAB1A RAB24 RAB36 RAB5IF RAI2 RAP2C RARA RASD1 RBBP8 RBM47 RCC1 RIBC2 RICTOR RIOK2 RIOX1 RNASEH1 RNF41 RPL7L1 RPP40 RRBP1 RRP1B RTN4IP1 RUVBL1 S100A14 SCARA3 SCFD2 SCO1 SCO2 SCPEP1 SDHD SEC11C SEC23A SEC24A SEC31A SEH1L SENP2 SEPHS1 SFXN4 SGK3 SIGMAR1 SIRT7 SLC16A3 SLC25A33 SLC35B1 SLC35B2 SLC38A12 SLC41A3 SLC7A5 SLC9A5 SLITRK6 SMC2 SMNDC1 SMOC2 SNRPD1 SNRPE SNX1 SNX24 SOHLH2 SPATA2L SPC24 SPCS1 SPSB3 SRP19 SRP68 SRXN1 SSBP1 SSR1 SSR3 SSR4 SSRP1 ST6GALNAC4 STARD3NL STIP1 SUSD2 SUSD3 SYNGR1 TARP TARS1 TATDN1 TBC1D2B TCTN1 TDRD7 TESC TFAP2C THBD THBS3 TIMM17A TIMM22 TIMM23 TIMM8A TIPRL TMED2 TMED9 TMEM161A TMEM208 TMEM263 TMEM43 TMEM44 TMEM52 TMSB10 TMT1A TMTC3 TMX2 TNK2 TOMM40 TOMM40L TOMM5 TOP1 TOP2A TPI1 TRAF4 TRAPPC6A TRIM45 TSLIG3A TSPAN4 TST TTC27 TTC32 TTC39A TTF2 TUSC2 TXNDC11 TYK2 UAP1L1 UBE2V1 UBQLN1 UCK2 UGCG UNKL UQCC4 UQCRC2 UQCRFS1 URB2 USP3 UTP11 UTP20 UTP3 UTP4 VEZF1 VEZT VMA21 VTA1 WDR12 WDR74 WDR75 WDR81 WDSUB1 WFS1 XPA XPO5 XRCC6 YARS1 YDJC YPEL3 YRDC YTHDF2 YWHAZ ZBTB2 ZC3H15 ZFP36 ZNF33B ZNF362 ZNF395 ZNF438 ZNF485 ZNF572 ZPR1 ZZZ3
